Source: Rummagene, which extracts columns of genes from supplementary tables. Genes are given as human symbols even where the study used another organism, and not in the table's order.

Genes (11): DMP1 ENPP1 FAH FAM20C FGF23 FGFR1 GNAS INPPL1 NF1 PHEX SGK3
Column: ziae167.nxml-Table_1-Affected_gene

Paper: PMC12723807
